Paper: PMC8830081
Source: Rummagene, which extracts columns of genes from supplementary tables. Genes are given as human symbols even where the study used another organism, and not in the table's order.

Column: 13195_2022_Article_975.nxml--Gene
Caption: the ε3/ε4 subgroup including apoptosis, estrogen response late, hypoxia, il6/jak/stat3 signaling, inflammatory response, and p**5**  Association of expression of leading-edge genes from co-expressed gene networks with vascular damage protein levelsβC1SC2CD1DCD38CFBDHX58ELF4FOSL1HLA-AIDH2IER3IFITM2IRF7ISG20LITAFMVPPFKFB3PMLSERPING1TNIP2TRIP10
Genes (21): IRF7, CFB, ISG20, PFKFB3, TRIP10, FOSL1, TNIP2, CD1D, HLA-A, IFITM2, IDH2, SERPING1, LITAF, IER3, ELF4, C1S, MVP, PML, DHX58, CD38, C2

Column: 13195_2022_975_MOESM1_ESM.docx-3-Supplementary_Table_4_Differential_expression_of_AD-associated_genes_in_blood_and_brain
Caption: RNA-sequencing (RNA-seq) data generated from blood donated by 6**1**  Additional file 1. Supplementary Figs. 1–4 and Supplementary Tables 1–10
Genes (63): PRKD3, RBCK1, PTK2B, SORT1, SORL1, SPPL2A, NCK2, APH1B, ANK3, TNIP1, APP, WDR12, RHOH, SHARPIN, SLC2A4RG, JAZF1, SPDYE3, EPHA1, SIGLEC11, CASS4, ABI3, ADAM17, COX7C, WDR81, UMAD1, CTSH, CD2AP, MYO15A, SPI1, CR1, PLCG2, IDUA, ANKH, UNC5CL, HLA-DQA1, FERMT2, ABCA1, LILRB2, SCIMP, PLEKHA1, CLU, MAF, KLF16, TPCN1, GRN, SEC61G, BCKDK, ICA1, MME, SLC24A4, TSPAN14, INPP5D, BIN1, EED, TMEM106B, ABCA7, SNX1, BLNK, CTSB, MS4A4A, USP6NL, MINDY2, TSPOAP1

Column: 13195_2022_975_MOESM1_ESM.docx-9-Gene
Caption: RNA-sequencing (RNA-seq) data generated from blood donated by 6**1**  Additional file 1. Supplementary Figs. 1–4 and Supplementary Tables 1–10
Genes (17): HLA-DMB, NFATC2, FCGR3A, TLR2, FCGR2A, RUNX1, C4B, PTPN6, VASP, BLNK, NFKBIA, CD4, INPP5D, PTPRC, HLA-DRA, CD86, IL18
